Paper: PMC10178435
Gene lists read by software from the paper's tables and supplementary files (Rummagene). Names were converted to human gene symbols, whatever the organism studied; row order is not kept.

Column: ijms-24-07799.nxml--Gene_SNP_Major_Minor_Alleles
Genes (9): ARHGAP42, ATP2B1, BAG6, CERS5, HFE, PLCE1, RGL3, STN1, TBX2
